Source: Rummagene, which extracts columns of genes from supplementary tables. Genes are given as human symbols even where the study used another organism, and not in the table's order.

Genes (5): STAT3 IL6 GAPDH MYC OSM
Column: pone.0192009.s002.doc-0-Primer
Caption: The primer sequences and RT-PCR conditions were shown in Table 1 and Supporting information: **S2 Table**  Real-time PCR conditions.(DOC)  Click here for additional data file

Paper: PMC5791990
